Gene lists read by software from the paper's tables and supplementary files (Rummagene). Names were converted to human gene symbols, whatever the organism studied; row order is not kept.

Genes (8): CD19 NCAM1 CD38 CD14 TIGIT PTPRC CSF1R CEACAM8
Column: CTM2-13-e1472-s004.docx-1-Marker; CTM2-13-e1472-s003.docx-1-Marker
Caption: days in the hospital. The representative computed tomography (CT) image is shown in Figure **S1A**  Supporting Information  Click here for additional data file

Paper: PMC10660819
